Gene lists read by software from the paper's tables and supplementary files (Rummagene). Names were converted to human gene symbols, whatever the organism studied; row order is not kept.

Genes (378): MCCC2, FOLH1, SLC13A3, GJB7, PPP1R9A, THRSP, B9D1, MYH7, LCT, CIDEC, TOP2A, SMS, IRX3, DLX1, CNTNAP2, RNF125, COG7, STAP1, CAMKK2, GPR171, SLCO1A2, TIMM29, MLNR, WDR74, SLC35F2, KCNH4, DGCR6, SAT1, RNF148, INSRR, TDRD1, SLC16A6, ZNF705G, PCLAF, LAMA1, HAS1, RFX3, NFKBIE, AICDA, GNPNAT1, PATL2, MIX23, TCIM, AP1M2, CD80, VPS4A, PAGE4, ARFIP2, IQGAP2, SPATS1, STIL, OR10G2, ZNF443, FMN1, ALDH1A3, ZNF133, LIPT1, TRPM8, ZNF527, AAMP, TNFAIP6, PRDX4, GPX1, CENPV, TMEM144, AVPR2, FAM111A, ZNF750, SP5, PPP3CA, CA1, OR2L13, GBP5, PGLS, BICD1, SLN, ZNF577, SLURP1, CRYGC, IL6, ACSM1, UPF3A, MYT1, SURF1, TGDS, ACP5, ATF3, OGFOD2, SPDEF, TRAT1, DAZ2, ATN1, NIBAN2, FSHR, MAD2L1BP, EGF, SYT3, OR6C4, BUB1, GUCY1A1, REPS2, SMPDL3B, RMI1, ACRV1, SPRR2E, SPOCK1, EGR2, KRTDAP, IL36R, GSG1, C9orf78, SYTL2, UGT2B4, CADM1, CD163, OR2T10, RPL18A, OS9, CDC25C, VWA5B1, ZP1, SLC23A1, OR2A12, ZNF560, MRPL47, THAP12, VSTM2L, PCDHB2, ATP8A1, GDF15, RAB3B, GLDC, ITM2A, DUSP21, TBCA, KRT40, ZDHHC9, BMPR1B, RAB41, SPRR2A, PCDHB3, CECR2, RFX6, PNLIPRP1, NETO2, ALOX12, DNAJC28, FOXA1, UAP1, P4HB, RPGRIP1, SS18L1, MPND, APOF, CLDN8, HIPK2, COX16, NPR3, TP53INP1, SPATC1, IDUA, SNX11, IRF2BP1, FAT1, GCNT1, OR51D1, PAH, CATSPERT, SCAND3, HNRNPF, DIO3, RAPGEF5, SLC44A5, SOX18, SERPINE1, CLDN3, XBP1, EDEM3, DBF4, PTF1A, ELAVL2, ZNF714, ERGIC1, NCALD, RPS6KC1, KIF4B, FAM171A2, INO80C, C12orf56, ZUP1, PCNX3, KIF2C, PYY, KIF20A, KCNJ11, CDC37, ZNF28, ING5, ANAPC11, CDKN3, SLC9A2, DDIAS, IFNA7, ZNF649, HPGD, CYP7A1, BAMBI, ABCC4, KCNH8, ZNF716, TRPV5, POLR2C, RTN4R, CER1, C2orf72, KLHL26, CA2, STEAP4, PPM1H, CSDE1, SPRR2B, FEV, DEFB121, SLC35A3, IFNA14, PCDHB11, ANKRD24, CIBAR2, GUCY2D, WNT3, TSNARE1, NAMPT, CPNE4, ALCAM, EZH2, VGLL1, RPL36, ECT2, SCGB1D1, SDK1, SLC4A4, OIT3, UPK1B, RABEP2, GRIN3A, OR51E1, SAMD10, OR1I1, PCDHA6, RPN1, MAD2L2, ITGAE, CENPL, LSM7, CDCA3, NUSAP1, EBF2, C4orf46, CSTL1, CXCL9, ZNF91, ONECUT2, MYC, LIG4, TRAF4, C1QL4, ESRRG, WDR5B, ARRDC1, PPAT, MINPP1, LOX, OR51G2, TBC1D30, MC1R, EDC4, SCN10A, NAAA, GNE, RAB24, FCRL2, IDO2, GFPT1, ACSM2B, FMOD, TFAP2D, VAMP8, NARS1, CDC6, P2RY10, JMJD4, CEP250, C4BPB, TMC5, EML2, FLT3, CD180, TBC1D28, ZNF566, CIAO2A, MORN3, TPX2, SPON2, F7, KATNB1, RPS27L, ANKRD55, ZNF331, FZD5, UMOD, LEKR1, ZNF415, CA5B, PRF1, MKI67, IMP4, LY6G5C, MPZ, RFPL2, CEMIP2, DOP1B, GDPD1, ZNF587, KIR2DL4, MARCKSL1, ADAMTS3, HMMR, SLC38A11, PSG6, RAG2, COL28A1, CLSPN, NLRP12, DDAH2, CCL11, PRPF31, GOLM1, SEMA6B, TARS1, OCLN, NR4A1, NFKBID, ST6GALNAC1, SPATA2L, MOG, ZP3, ZBTB32, CCDC102B, CACNA1D, VN1R2, AADAT, CYP2C9, F2RL1, EEF1A2, S100A5, CD63, C19orf38, CTHRC1, PCSK6, TIGIT, HMOX2, HPCA, MUC6, NCF2, ZSCAN20, OR9A4, GTF2IRD1, HDC, C9orf152, GPR19, ADRB2, PDIA5, REL, CXCL10, RFLNA, OR6C74, NRCAM, IL38
Column: oncotarget-07-57228-s003.docx-0-mRNA
Caption: as gain ceRNA network contained 383 mRNAs, 100 miRNAs and 62 lncRNAs (Figure 3A, **Supplementary Table S2**)

Genes (296): TFB2M, MAPRE1, PIGG, SLC2A5, TMBIM1, DHX8, CNTN1, ADAMTS17, TSPAN2, MUC21, WFS1, CYP4B1, PER3, HEG1, TESK1, SPTBN1, SDC2, GSTM2, GLTP, RHOV, ULK4, MRPL52, MIDN, GNLY, RALY, FZD3, CILP, SYT1, PDE5A, VWA5A, EYA4, SORL1, AVPI1, GLT8D2, FLNC, GSTM1, ABHD14B, OR2T10, ZNF185, PSMB6, TNKS, S100A10, ANO6, FOXA3, ASL, SCN7A, DCBLD2, BPI, TMEM14B, PMP22, MICALL1, CRIM1, MYOT, TCEAL4, KLF2, P2RY14, LRRC74B, BPHL, MGLL, GAD1, TRIM22, INPP1, ABCC9, ARHGAP20, VSNL1, SPCS1, GJA1, SEC13, DUOX1, TRIM55, CPA6, TBC1D17, CYBRD1, EFNA5, PRKD3, UST, ANXA6, SEMA3C, VSTM2B, CD34, ABTB1, CRIPT, CYP3A5, TESC, ACSS3, FA2H, NEK9, FGFR2, EVPLL, TNFRSF11A, MRPS16, BLK, PALLD, ZNF483, ZMYND12, KLHL5, XRCC6, ZBTB4, SVIL, GARIN1B, EPS8, TFIP11, BNC2, ZC3H12C, DRG2, RABEP2, LECT2, H2BC21, JOSD2, HNRNPF, GABRP, SORBS1, PLN, MARK4, FGF4, ZNF546, EPHB4, VPS36, AZGP1, RGS7BP, CAV1, OPN3, PDZK1IP1, RBP1, TNIK, GPR161, FAT2, LAX1, SYT16, ZNF22, IMPA2, CCND2, ZBTB7A, LRRC20, ZNF486, SERPINA12, ZNF786, UPP1, TNFRSF12A, ITGA2, SEMA5A, PRRX1, MXI1, PIGP, DCK, APOBEC3H, ARSJ, INPP5F, PDE8A, CD28, SCNN1A, ITGB6, MCAM, SLFN12, EDNRA, GGA2, ENAH, CERCAM, CPT1A, RBM34, MID1, KRT75, RGSL1, FAM50B, TRPS1, IDS, HMG20A, ZZZ3, EIF2AK1, ZNF655, DNAJB5, CDCA5, CALD1, GSTM4, CAMK2D, CCL13, VPS37D, HSPBP1, TRIM2, SLC6A6, STOX2, FAM169A, WDR82, FBXO32, VAT1, ITGB4, CIMAP1B, PCDHB12, GLI3, TBC1D21, CRISPLD2, SLC14A1, GOLGA8B, CCNI2, PPARGC1A, GSTM3, CXXC1, CDC42EP3, PDK4, P3H2, AKAP3, TFCP2L1, BAD, IDI2, CKB, FBXO15, GPR183, FOXP2, JPH2, SOX1, PNKP, LHX6, GNPTAB, CASP2, MET, LIMA1, HES6, ITGA5, HDGFL3, PLEKHA2, COMMD6, IGFBP4, LPAR1, CASP8, DOK4, ABHD12, PHYHIPL, FAM168A, APOA5, GPX1, HAND1, PPP1R3C, TBL2, SLC5A3, PAK1, CXCL14, GIMAP7, GNAI1, BPGM, BPNT1, MED31, PPFIBP1, SLITRK6, MARK2, RBBP6, OGDH, FIBIN, CFAP418, AQP3, CORO2B, FRMPD2, QTRT1, RAI14, AP1M2, ALDH1A1, ZSWIM4, ELOA, VEGFA, POLR3B, SAG, DUOXA1, EPHA2, SESTD1, USP36, ADCY2, RCOR2, ABLIM2, MT1X, C14orf93, NBL1, MAP1S, ZNF473, ACSF2, UQCC3, HMGCS1, GPS2, AADACL3, IER3, MBTPS1, NANOG, WFDC5, KRT15, CNN1, HADHB, TPM2, NPC2, MTERF4, TRIM6-TRIM34, APCS, EIF4EBP2, BCL2, PDK3, MARF1, GIPC1, CAP2, TSPAN18
Column: oncotarget-07-57228-s004.docx-0-mRNA
Caption: as loss ceRNA network contained 298 mRNAs, 84 miRNAs and 18 lncRNAs (Figure 3B, **Supplementary Table S3**)

Genes (23): CA2, DEFB121, ADAMTS3, CIDEC, PAH, CNTNAP2, NFKBID, SPATA2L, SPDEF, KIF2C, MRPL47, AP1M2, B9D1, INSRR, KIF20A, ZP1, LY6G5C, RNF148, F7, IL38, VWA5B1, ZNF560, C1QL4
Column: oncotarget-07-57228-s005.docx-0-mRNA
Caption: PC patients (Supplementary Figure S2). All of the prognostic ceRNA pairs are summarized in **Supplementary Table S5**

Paper: PMC5302985
